Paper: PMC8210586 (part 1 of 5)
Source: Rummagene, which extracts columns of genes from supplementary tables. Genes are given as human symbols even where the study used another organism, and not in the table's order.

Column: JEM_20210582_TableS20.xlsx-SupplementaryTable_20-Unnamed_6
Caption: encoding markers expressed at distinct stages in neutrophil development, including DEFA1B, LCN2, and MMP8 (**Table S20**)  shows DEGs for developing neutrophils by cluster. scRNA-seq DEGs for each cluster were calculated using FindAllMarkers  Click here for additional data file
Genes (183): ANXA1, ORM1, MCM7, GCA, RNASE3, HP, LDHA, FGR, MYH9, IL17RA, RTN3, VIM, PGD, RNASE2, RETN, MGAM, SERPINB1, RNF213, APMAP, KLF6, BASP1, MCEMP1, SLC2A3, SMCHD1, FCGR3B, AHNAK, CEACAM6, IFITM2, SAT1, MEGF9, SYNE1, TSPO, ACTG1, ITGAM, PYGL, LTA4H, CRISP3, GRN, FOLR3, UBC, OGFRL1, CLC, ALOX5AP, FCGR3A, CD44, CSGALNACT1, ELANE, RAB27A, MKI67, LILRB2, GRK6, HLA-E, CYP4F3, MNDA, H4C3, S100A6, ALOX5, MMP9, TYROBP, S100A8, MSRB1, RAB31, PLBD1, ARPC2, EMB, NAMPT, HSPA1A, CERT1, CHIT1, SORT1, ARHGAP9, RGL4, S100A9, TMSB4X, BPI, PTPRC, IFITM3, CCDC125, DEFA1B, CEACAM8, CEACAM1, RESF1, CPNE3, HLA-B, LCP1, CD63, ARG1, RGS2, IQGAP1, HK3, RFLNB, PRTN3, CORO1A, CTSS, BAZ2B, OLFM4, CHI3L1, TACSTD2, TMSB10, SELL, PPP2R5A, FCN1, TCN1, CAP1, SPN, TXNIP, ACTR3, LCN2, CSGALNACT2, NCF1, ITM2B, STOM, SLPI, TUBB, LTF, MYO1F, STMN1, ARHGAP30, CKAP4, ARFGEF1, MYL12A, GBP1, TKT, S100P, AZU1, PGLYRP1, ARPC5, SORL1, P4HB, DEFA3, GSTP1, OLR1, CANX, TPT1, CNN2, B4GALT5, CFL1, MMP8, GBP5, HSP90B1, PTMA, VASP, CYBB, PADI4, NCF2, HMGN2, ANXA3, ABCA13, MPO, TENT5A, HCLS1, CAMP, DUSP1, MYL6, BLTP1, VCAN, RIPOR2, SOD2, FOS, BST1, PAG1, MS4A3, GSN, CTSG, S100A12, CST7, GYG1, ACTB, DEFA4, IVNS1ABP, B2M, TOP2A, ARHGDIB, NCF4, ITGB2, CDA, CXCR2, DEFA1, SRGN, LYZ, NUCB2, ENO1, UGCG

Column: JEM_20210582_TableS18.xlsx-SupplementaryTable_18-Unnamed_6
Caption: (C) Box plots depicting average expression of selected neutrophil DEGs by severity group (see **Table S18**)  shows DEGs for neutrophils by severity. scRNA-seq DEGs for each severity class were calculated using FindAllMarkers  Click here for additional data file
Genes (792): HMGB1, SREK1, USB1, BAZ1A, MACROH2A1, HSP90AA1, NCF4, TRAFD1, DNTTIP2, TRA2B, SLC2A3, GPCPD1, LMBRD1, H2AC6, GMFG, GBP5, GABARAPL1, IL18R1, ASAP1, TMEM164, G0S2, PADI4, SH3BGRL, CKAP4, CD53, HSPA6, IQGAP1, PTPRE, GBP4, GBP1, KMT2E, TLR5, SLC25A3, PTPRC, GRINA, PSTPIP2, CHD1, HCLS1, PSMB9, GNAS, KLF6, GADD45B, DSC2, CSGALNACT2, SPTLC2, NACA, PLSCR1, ITGA4, AMPD2, SIGLEC5, ZC3HAV1, IFI44L, ITGAX, APOBR, HSP90B1, IRAK3, CXCL16, EIF1, ZNF438, PHC2, NLRC5, BCL6, JUND, RALGAPA2, PMAIP1, PYGL, DDAH2, HNRNPDL, ALDOA, EIF4G3, MARCHF6, UBALD2, RHBDF2, NOD2, VCAN, CHMP5, NBPF10, NAPA, IL1RAP, SCLT1, CXCR4, SYNE1, SERPINB1, MAN2A2, U2SURP, NCOA4, RB1CC1, SP100, TXN, ABHD2, TCIRG1, ITGAL, SF1, PHACTR1, EIF2AK2, FOXN3, DDX60L, SAMSN1, MTCH1, SET, DUSP2, TGOLN2, YTHDC1, RNF24, SYNE2, ALOX5, LMNB1, RSBN1, CANX, SRGN, THEMIS2, FTL, CHST11, LY96, NLRP1, SESN2, LIMK2, PDE4B, SRRM1, SLC11A1, GAS7, NFKBIZ, CHD7, TNFSF10, PLAUR, IRF2, SMAP2, MX2, PTEN, IFI44, PSME2, ELF1, CCNT1, LST1, ID2, KLF2, RHOA, MCTP1, APOBEC3A, BOD1L1, STAT2, MAP3K1, AKIRIN2, NUDT16, PBXIP1, IL10RA, MPZL1, MCEMP1, TNFRSF10C, TMCC3, TNFAIP6, VAMP2, ANXA3, NPM1, JAK2, BTN3A3, ANP32A, CFLAR, IL16, SPOCK2, CARD16, FFAR2, MAP1LC3B, PML, NFKBIA, TUT7, PARP14, TP53INP2, C1GALT1, B3GNT5, TRIM69, CKLF, EPB41, WSB1, ZNF641, ARRB2, MCL1, CPPED1, CITED2, FMNL1, ETF1, C9orf72, DDX3Y, SH2D3C, TNFRSF1B, APOL6, DAPP1, CDK5RAP3, NUB1, CAP1, S100A9, UBXN4, SH3BGRL3, CERK, ASPH, ITPRIP, MAPKAPK2, CCNL1, IFI6, MAN1A2, JAK3, NEDD9, TIMP2, CWC25, SH3GLB1, TM9SF3, IFITM3, HIF1A, USP10, PRKCD, IRF1, ARPC2, ALOX5AP, ITGAM, PAG1, FOXO3, TXNIP, RELA, IRAG2, HLA-B, IFI16, CD44, UBC, IRAG1, SECTM1, ABCA1, TUBB4B, IFIH1, RGS2, FBXW7, ARL4C, BTN3A1, OAS1, THBD, SP110, MTARC1, NCF1, SORL1, NRDC, EVL, SEPTIN6, AP5B1, VNN1, ADGRE3, B4GALT5, MATR3, FOSB, TCF7, NIBAN1, RABGAP1L, HNRNPA3, LRRFIP1, CYTH4, FCGRT, PRRG4, SARAF, CTSB, FCN1, HMGB2, NCF2, MAPK14, LILRA6, MX1, KIF1B, FNDC3B, AIF1, CALM1, F5, TIMP1, ZCCHC2, RIGI, KCNJ2, HNRNPA1, SGK1, RNASEL, PGS1, SON, CD59, SCO2, ISG15, PGD, TRIB1, HSP90AB1, FAM8A1, TAP1, PRF1, BHLHE40, IRF7, CREBRF, CEACAM1, AP1G1, S100A4, OGT, NBEAL2, FBXO33, SLC25A6, OSM, GTPBP1, EIF4EBP2, HEXIM1, IL1R2, SBDS, MBP, JAML, EEF2, CLEC4E, WDR82, FAM107B, IL13RA1, PI3, GRN, OAS2, GNA13, WASF2, CTDSP2, ZNF276, RNF213, CELF2, PTGS2, LILRB2, SPN, EIF4B, JMJD6, PLEKHO1, LYN, CLEC12A, TBC1D10C, SAMD9L, OAS3, NAMPT, SEC14L1, DENND3, USP7, RLF, TOP2B, RSAD2, KREMEN1, SRSF11, GLRX, CR1, TUBA4A, CCR1, ETS2, ATXN7, TSC22D3, SELENOK, HP1BP3, NUCLEOLIN, JUNB, SSH2, PFDN5, RESF1, ILF3, ALPK1, PNPLA8, IDS, PHF12, MFN2, LAPTM5, RBM3, SLC43A2, GNLY, PELI1, SRRT, CREB5, PHF21A, CEP19, EGR1, PRP4K, ADGRE2, CIB1, C3AR1, PPP2R5C, SIGLEC14, EPSTI1, GPR27, OGA, NFIL3, NAIP, TOMM7, SELL, HLA-G, PRRC2C, PLEKHG3, PLXDC2, RBM25, FOLR3, SLC25A37, SQOR, CFD, BRD2, SMARCD3, TRIM38, PTPN6, VPS9D1, SHISA5, PARP9, SMCHD1, CHD2, FPR1, IL7R, CSRNP1, CYFIP2, NT5C3A, HTATIP2, HYCC2, SLC22A4, CTSD, RTN4, ANPEP, IQGAP2, CD52, PSMB8, NABP1, DDX5, BCLAF1, HSPA8, CCNY, SETX, NOTCH2, LYST, FLNA, VNN2, NKTR, RFLNB, TLR2, SRPK1, H2BC12, RBM39, ATG16L2, ARRDC3, EIF3F, SIGLEC10, DDX60, RANBP2, TIFA, STK17B, DDX46, AFF1, EEF1B2, RIN3, SRSF3, CLEC7A, AGTRAP, TMBIM6, WLS, AKAP13, ATF4, GZMA, ETS1, SERPING1, HERC5, QPCT, GYG1, SEPTIN9, TPM4, RAPGEF1, EVI2B, SOCS3, SLA, PIK3AP1, MAP4K4, JAK1, LDHB, DOCK4, LILRB3, LGALSL, BTN3A2, IFI35, SEPTIN7, ANXA11, JUN, FBRS, BCL3, TRIM25, IL1R1, CMPK2, PLCB2, TTC3, ADAR, TSPO, CCNK, MNDA, ARID4B, ARLN, PPP1R15A, RAF1, PTP4A2, CCND2, ATG2A, BRI3, CDK11B, ANXA5, VIM, CCNI, IFIT1, CNBP, CASP1, RPH3A, NUCB1, PHF11, CLEC2B, MARCKS, NIPBL, NADK, PKM, DAZAP2, EEF1D, IFRD1, CCDC88C, ANKRD12, CHI3L1, EIF4E3, HECTD1, CD247, RBCK1, CNPY3, ELL2, CASP4, PRPF8, DYNC1H1, ZNF394, TMEM140, NFE2L2, NAGK, MAPKAPK3, ZNF281, BRD10, HLA-A, ARF4, SLFN5, PTPRCAP, RGS18, EIF4A3, NOP53, IFIT5, ZNFX1, HNRNPA2B1, OGFRL1, LRG1, ATP2B1, VCPIP1, ARHGAP9, HLA-E, FAU, PLK3, ICAM3, RSRC2, DUSP6, PHOSPHO1, PARP12, SP140, CLEC4D, TREM1, LY6E, S100A8, CTSA, CRISPLD2, IL18RAP, CSF3R, CD63, FCGR3B, LCK, PILRA, ZFP36L1, FUS, OASL, CA4, SLC38A1, SYAP1, PER1, DNAJB1, GUK1, CNIH4, DYNLT1, PRKAR1A, IDI1, LACTB, ENTPD1, MS4A6A, PACSIN2, RRP12, EEF1A1, RNASET2, YPEL5, CHD4, TACC1, DDX6, PLB1, IL1B, FYB1, APOL2, ALPL, PTMA, TYMP, PSME1, CXCL8, TMSB4X, TAGLN2, CD69, GK, ACSL4, IVNS1ABP, GLUL, SIPA1L2, TRIM22, BCL2A1, ESCO1, SCARF1, XAF1, DDX3X, TPT1, WDFY3, BNIP3L, UPP1, PTAFR, APOL1, HCAR2, IFIT2, KCNJ15, UBE2J1, STAT1, WARS1, LITAF, HNRNPU, RIPOR2, TNFAIP3, BTF3, MYL12A, PCM1, RAPGEF2, PNN, CARD19, MGAM, CEBPD, LCP1, NCOR2, GBP2, NMI, CEP63, SIPA1L1, DPYD, LAMTOR4, BTG2, PPM1F, PPT1, MPEG1, ABCA7, FCGR3A, RIOK3, STX4, FGR, CNOT6L, HSPA5, TFEB, LUC7L3, NR4A2, CD14, GAPT, PTPRN2, BZW1, IFIT3, MLKL, CYBB, TAP2, HBB, CCL5, TMEM131L, HNRNPUL1, DMXL2, ICAM1, SF3B1, SNX10, RBMS1, PLEK, MMP9, CDV3, RNF13, EIF5, HDAC4, C5AR1, CDC42, S100A12, MME, MSL3, MAP3K8, IL1RN, CSDE1, TUBA1A, TOB1, YBX1, TPM3, PNISR, IL17RA, CST7, MYD88, UBE2L6, STK4, ARHGDIB, IFITM1, HSPA9, FBXL5, GNAI3, TNIP1, ZFP36L2, PHIP, HK3, PABPC1, RAB7A, CIRBP, ZBP1, HLA-C, GOLGB1, YWHAB, MICAL1, MBNL1, SAMD9, FCER1G, TOM1, XRN1, AHNAK, ACTG1, GAA, S100A6, LRRK2, DDX21, PDIA3, CDC42EP3, GBP3, TMCC1, SEMA4A, PFKFB3, KDM3A, PGK1, TRANK1, ZNF117, ZBTB1, ACSL1, FYN, CD93, NFE2, SAT1, FKBP5, GLG1, CCDC71L, IRS2, ATG3, KIAA0040, OSER1, CASS4, MYL6, DYSF, RNF10, RHOB, PTP4A1, IL4R, CFL1, UBA52, CEBPB, SLPI, SNX20, SKAP2, USP15, JMJD1C, MXD1, EP300, FOS, METTL9, ITGB1, FCGR1A, C1RL, TRIM21, SRRM2, CDK5RAP2, DTX3L, H2AZ1, NBN, COX4I1, TNFSF13B, CD3D, IRF2BP2, SAMHD1, EMILIN2, TMEM123, HELZ2, RBL2, CD300A, APBB1IP, SRSF5, METRNL, RUNX3, RACK1

Column: JEM_20210582_TableS17.xlsx-SupplementaryTable_17-Unnamed_6
Caption: scRNA-seq dataset colored by peak disease severity score (left) and selected DEGs (right; see **Table S17**)  shows DEGs for NK cells by severity. scRNA-seq DEGs for each severity class were calculated using FindAllMarkers  Click here for additional data file
Genes (248): GLCCI1, TPT1, PARP12, NFIL3, ELF2, ALOX5AP, IFI44L, S100B, S100A9, ZFP36, AHNAK, PABPC1, DDX60L, TNFAIP3, BTAF1, TMEM181, IFIT5, DTX3L, GBP1, IRF7, IFIH1, EIF1, CBX4, PIK3R1, IFIT3, ADAR, DDX3Y, IFITM3, DUSP2, HAVCR2, IER2, TRIM22, HMGB2, TC2N, PCNT, LPCAT1, TRIM69, UBE2G2, FBXO33, KAT7, LY6E, TTN, HSH2D, MKI67, GSAP, SAMD9L, PSMB9, MYOM2, CALR, RBL2, ANKRD11, HLA-DRB1, RIGI, CD3E, CD81, IRS2, SLFN5, ATF4, GOLGA8B, IQGAP1, ZBTB1, GNLY, HLA-DPA1, HSP90AA1, PARP9, ZNFX1, PCNA, C11orf21, TCF7, MT2A, PLXND1, TXNIP, DDX24, OASL, ZCCHC2, PTPN7, KIR3DL1, MAFF, AREG, RGS1, STMN1, GADD45B, SRRM1, IFI27, APLP2, SRSF5, S100A8, EIF3F, OGT, IFI6, B3GNT7, WBP11, SF3B1, KLF3, VIM, IFIT2, RSAD2, IFI35, SP110, SELL, PNRC1, PLSCR1, CCDC69, RBM39, KIR2DL3, ISG15, HELZ2, CXCR4, NCAM1, SORL1, OSER1, YPEL5, PRRC2C, ZNF331, EIF2AK2, TYMP, TENT5C, CD96, RACK1, H1-10, CX3CR1, CD52, PPM1K, IFITM1, SAMD9, NACA, CMPK2, BIN2, XAF1, EEF1A1, HSPH1, TUBB, JAK1, APC, JMJD1C, PNISR, SEPTIN6, CCL5, H1-2, LYN, NR1D2, VAMP2, OAS1, HBB, RSRP1, MCM6, PDE4D, BRD2, HBA2, EIF1AX, WARS1, CLK1, GOLIM4, PTMA, IRF1, TMEM123, EPSTI1, JMJD6, EEF1B2, CD38, ITPRIP, HERC6, CEP78, SAT1, IFI16, PARP14, PRF1, RGS2, H4C3, GOLGA8A, CDC42, THEMIS2, AOAH, HERC5, BST2, CD247, CHD9, SYTL3, GZMB, MATK, ITGA6, H1-4, UBE2L6, AUP1, RNF213, OAS2, DIP2A, TNFSF10, ERICH3, RAD21, KAT6B, SMC4, H1-3, SPOCK2, EEF2, IL32, TSPYL2, PATL2, CAST, MCM4, TPP1, SRSF2, NR4A2, TMPO, H2AC19, HP1BP3, ZBP1, FKBP5, HLA-DPB1, OAS3, IVNS1ABP, DDX60, SYNE2, ENC1, TGFBR3, CCNT1, MX1, ISG20, PNN, TRANK1, FYB1, IFIT1, RBM25, KDM3A, STAT2, UBTF, PTPRC, STAT1, TAP1, BCLAF1, LGALS1, KDM6A, PRDM1, NUCLEOLIN, MYBL1, MX2, NFE2L2, IFI44, MAP3K8, ERAP2, CD3D, EIF4B, NOP53, DNTTIP2, KIR2DL2, CREBBP, LAG3, SP100

Column: JEM_20210582_TableS22.xlsx-NK_panel-Marker
Caption: as “barcoded samples.” Barcoded samples were subsequently washed and stained with relevant surface panels (**Table S22**)  lists antibodies used for mass cytometry profiling  Click here for additional data file
Genes (26): CXCR6, NCAM1, SELL, CD33, TIGIT, CD69, NCR3, KLRK1, KIR2DS2, CD14, CD38, KIR3DL1, KIR2DS4, CD96, KLRC1, CD4, LILRB1, CD2, KIR2DL3, SLAMF6, KLRC2, CD8A, CD19, B3GAT1, KLRD1, CD226

Column: JEM_20210582_TableS22.xlsx-All_antibodies-Marker
Genes (40): MICB, LILRB1, TNFRSF10B, CD38, KLRB1, CD4, NCR3LG1, CD48, CD2, CD14, ICAM1, KLRD1, KIR2DS4, SLAMF6, CD69, PVR, CCR2, KLRK1, KLRC2, KIR2DL3, NCR3, TIGIT, SELL, CD58, KLRC1, KIR3DL1, CXCR6, CD33, B3GAT1, CD8A, FAS, CD226, CD7, CLEC2D, FUT4, CD96, NCAM1, MICA, HLA-E, CD19

Column: JEM_20210582_TableS19.xlsx-SupplementaryTable_19-Table_S19_Gene_lists_used_for_iRegulon_transcription_factor_activity_analysis_see_Materials_and_methods
Caption: and neutrophils from healthy controls were used as input (see Materials and methods and **Table S19**)  lists genes used for iRegulon TF activity analysis (see Materials and methods)  Click here for additional data file
Genes (79): TRIM22, CARD16, TXNIP, RIGI, HLA-C, MNDA, CASP1, XAF1, S100A9, CFLAR, OAS3, KLF6, CLEC4E, RIPOR2, FYB1, PARP9, SELL, ACSL1, RSAD2, IRF1, IFI44L, IFIT2, GBP1, EGR1, IFI16, HLA-B, SMCHD1, WARS1, STAT1, APOL6, SP100, DDX60L, EPSTI1, PARP14, EIF2AK2, RNF213, DYSF, SAMD9L, TRIM25, HLA-E, OAS2, RESF1, KCNJ15, TLR2, FKBP5, MCL1, GBP5, STK17B, TNFSF10, NFKBIA, BCL6, CEBPD, MAPK14, MXD1, IFIT1, FCGR3B, FCGR1A, IFI44, GBP2, IFIT3, LY6E, MX1, ADAR, S100A8, GBP4, ISG15, FCER1G, CREB5, SAT1, IRS2, NAMPT, IFI6, OAS1, FCGR3A, TAP1, IL1R2, IFITM3, FFAR2, PIK3AP1

Column: JEM_20210582_TableS19.xlsx-SupplementaryTable_19-Unnamed_1
Genes (58): CTSG, LTF, DEFA1B, STOM, MYL6, PGD, HBB, TCN1, LCN2, PLBD1, RFLNB, TKT, DEFA3, ACTG1, S100A12, MPO, DEFA4, MS4A3, ARG1, ANXA3, DEFA1, S100A8, CEACAM8, CYBB, TSPO, RNASE2, BPI, LYZ, CEACAM6, CAMP, ELANE, SLPI, LDHA, ABCA13, CPNE3, CD63, MMP8, SRGN, HP, MKI67, UGCG, S100P, RETN, HBD, RAB31, CHI3L1, EMB, S100A9, PGLYRP1, OLFM4, PADI4, HBA1, ANXA1, SERPINB1, AZU1, HBA2, CRISP3, HMGB2

Column: JEM_20210582_TableS19.xlsx-SupplementaryTable_19-Unnamed_2
Genes (169): BTG1, IDS, SLC25A5, RAB37, PDE4B, CD86, CXCL8, CNOT6L, DNAJB1, BTG2, TNFAIP2, WDR11, MS4A7, TGFBI, PLK2, CAMK1D, PTMA, PPP1R15A, CCL5, TXNIP, HLA-DPA1, FGFBP2, HLA-DQA1, RSRP1, CXCR4, JUNB, CDC42SE2, IER5, SIGLEC10, CSF1R, RYBP, IER2, GSTP1, MYLIP, SERTAD1, TOB1, HLA-DRA, HSPA8, CD3D, NR4A3, HSPA1A, FCGR3B, PDCD4, BRD2, IL10RA, CD4, DDX6, PLAUR, IL7R, GNG2, RASSF5, EIF4A3, SEPTIN9, IL1B, NACA, RGS2, PNRC1, ARL5B, SPOCK2, BHLHE40, DPEP2, CPVL, BABAM2, HEXIM1, FTH1, EIF3E, SLC25A6, ASAH1, EEF2, DDX3X, EIF1, HNRNPDL, EIF3L, NPM1, LSP1, CSRNP1, G0S2, SOD2, ZFP36L1, CD52, CDKN1B, HSP90AB1, TBC1D9, LST1, ATF3, PTGER4, SPN, HERPUD1, RASSF1, EIF3C, TNF, HLA-DPB1, PPIF, HSPA1B, SARAF, SORL1, CD300LF, RACK1, ZNF331, HLA-DRB1, CANX, RTN1, TAGAP, GNLY, CD74, HLA-DMB, PABPC1, FCGR3A, LTB, EVL, SYNE2, NAAA, NOP53, CD8A, KLF4, PTGS2, ZFP36, SIK1, FOSB, HBEGF, FGL2, RUNX3, TOMM20, RBM3, NR1D2, DUSP2, TMEM154, CDKN1A, TPT1, CFD, FCGRT, EIF2S3, EEF1B2, HLA-DQB1, ETS1, CIRBP, CD69, PPM1F, ARL4C, PMAIP1, NR4A2, OGFRL1, SLC44A2, OSM, RHOC, GADD45B, ITM2B, ZNF703, GZMH, EEF1A1, NAP1L1, EIF4B, AHR, CDKN1C, PABPC4, AP1S2, YPEL5, FBL, HLA-DMA, STX11, SLC38A2, NHERF1, CD83, EIF3CL, ALDH1A1, BTF3, DDX5, HLA-DRB5, CRTAP

Column: JEM_20210582_TableS19.xlsx-SupplementaryTable_19-Unnamed_3
Genes (275): HERC5, JAK3, MEGF9, CALM3, TNFSF10, SCPEP1, VCAN, SLC16A3, SP100, MYL6, CD163, NAIP, HLX, GRN, SCO2, GIMAP7, FCGR1A, TNFRSF1A, OAS1, SAMD9, CFLAR, PLAC8, CD36, SLC39A8, YWHAE, H1-0, LILRB4, PHC2, EIF2AK2, TIMP1, RUNX1, PLSCR1, IFI44L, APOBEC3A, MYOF, DBI, ASPH, LAIR1, SOCS3, GAPDH, PARP14, LDLR, PARP9, GASK1B, CKAP4, NCOR1, PARP12, IFIH1, MTARC1, FFAR2, GBP2, IRS2, TPP1, CD53, FKBP5, MX1, RRBP1, H2AJ, NIBAN1, CYP1B1, HIP1, SH3BGRL3, VAMP5, PTPN12, TRMT6, CAPG, HELZ2, ACSL1, TSPO, IFI27L2, MACROH2A1, GBP1, LAP3, VIM, SAMD9L, APLP2, SAMHD1, NFE2, BAZ1A, OAS3, FYB1, ACAP1, TMEM167A, C3AR1, TYMP, CEBPB, LGALS1, IRF7, F5, MCTP2, LMNB1, HBB, FPR2, IDH1, IFNGR2, ISG15, CTSA, SIRPA, H1-2, SELL, CUL1, TRIM22, MAFB, FNDC3B, FKBP15, CD300E, IFITM3, OTOF, RETN, ACTB, SPTLC2, OASL, PGD, STAT3, AQP9, PGAM1, CD63, CCR2, CREB5, TLR2, LY6E, EIF4G1, ANXA6, ZCCHC2, S100A4, JDP2, RIPOR2, LDHA, SIGLEC1, MT2A, SLC25A37, KTN1, PKM, STAB1, MARCHF1, MAPK14, IL1RN, ST14, ALCAM, MNDA, KIAA1958, UPP1, ITGAM, TNFSF13B, PLIN3, ITGB2, PIM1, FERMT3, ENO1, MS4A4A, MSRB1, RIGI, DDX60L, MX2, B4GALT5, TAP1, XAF1, S100A9, CR1, EIF4G3, ANXA2, STAT1, TPM4, SPATS2L, RBMS1, BLVRA, ANPEP, CRISPLD2, NCF4, SLC11A1, SLC2A3, NIBAN2, IL17RA, IFIT2, UBE2J1, F13A1, GM2A, CES1, FAM20A, CCDC69, SERPING1, MXD1, S100A12, RAC1, GIMAP4, RRP12, HBA2, CD82, H1-4, TRIM25, CTNNA1, IFIT1, DDX60, HK3, SERF2, CLU, DYSF, METTL9, CMPK2, SHTN1, APBB1IP, ADAM9, RNF213, IFITM2, PLBD1, HMGB2, FLVCR2, IFI27, OS9, TNNT1, CCND3, NRDC, ADAR, LHFPL2, IMPA2, S100A8, CCR1, IFI6, PHF11, TPM3, CTSB, RSAD2, GLT1D1, IFI16, GSTO1, S100A6, IFI35, ARPC5, SERPINA1, CD14, UBE2L6, EPSTI1, CDC42EP3, MCEMP1, IL1R2, FADS1, EMILIN2, SQOR, AGFG1, CFL1, NDUFB9, TCIRG1, STAT2, MARCO, HP, SHISA5, ZNFX1, BST1, S100A10, SP110, CTSD, PADI4, GPX1, DTX3L, FLOT1, ASGR2, TCN2, OAS2, LGALS9, THBS1, CLEC12A, RNASE2, GCA, ATP6V0E1, GNS, SAMSN1, NUCB1, IFI44, GLUL, SLA, PTAFR, IFIT3, SERPINB1, FPR1, CEBPD

Column: JEM_20210582_TableS21.xlsx-SupplementaryTable_21-Table_S21_DEGs_for_HSPCs
Caption: abnormalities in COVID-19. (A) Box plots of average expression of selected HSPC DEGs (see **Table S21**)  shows DEGs for HSPCs. scRNA-seq DEGs were calculated using FindMarkers  Click here for additional data file
Genes (946): IPO7, ANKRD36C, HNRNPA3, VIM, GNAS, CCNL1, HNRNPA1, IFI16, NPM1, MAP1A, SSBP2, TMEM43, RNF130, GBP4, SYNE2, IGF2R, SPECC1, IFIT3, CDCA7, RCSD1, CFH, MYCBP2, PPP2R1B, IQSEC1, ITGAX, PPM1G, XRCC5, SAMD9L, IL10RA, RSRC2, MATK, AKAP9, TAGAP, RCN1, ADAM8, DRAM1, GPX1, AP3D1, IRS2, SYPL1, CCT7, HSPD1, CAPNS1, SF3B3, TSC22D1, ERC1, HNRNPD, LCK, BEX3, CAPRIN1, PMAIP1, ISG15, DOCK10, UBE2L6, NSD2, ZNF83, PAG1, EREG, FAM8A1, HNRNPH1, FAM117A, VAMP8, XAF1, ZNF512, DDX17, METAP2, RAB27A, H1-10, RSAD2, CYTIP, SYNE1, SELPLG, PSIP1, IFNAR1, CD74, HMGN1, MYB, NAP1L1, GDI2, HSPA9, PRKDC, ALAD, EIF4EBP1, ARRDC3, HMGB2, DAPK1, NME4, SRSF7, MZT2A, ATP1B3, ERG, RAB32, ATP2C1, DUSP2, ELMO1, HLA-DMA, HERC1, HMGN2, TOB1, STK25, BTG1, TMEM164, HOPX, GLB1, SEC31A, PSME3IP1, TRIM24, TTC19, GZMB, AHCYL1, CPT1A, ARMH1, SERPINB1, SLC25A36, CKAP2, GART, SNX2, PROM1, MYCN, THRAP3, SERPING1, CCDC14, HNRNPR, ANP32A, RASA3, CDC42SE2, EVL, RORA, AIF1, DSTYK, EIF3B, YBX3, RNF125, SEPTIN9, HCFC1, TUBGCP4, H1-0, GOLGB1, CHRM3, RSL1D1, FPR1, PPT1, GTF2A1, KLRB1, ANKRD36, SRSF6, EPM2AIP1, JUN, TPP2, BSPRY, PAICS, NACA2, IPO5, FOS, DDX60, TCF3, ATP5MC3, CDK5RAP3, PIK3R5, MSI2, DTX3L, NUCB2, MCM6, IFITM3, PRF1, MDK, PARP8, ATF7IP, EIF3E, ITM2B, EIF4G1, H4C3, STAMBP, PSMA4, ENO1, ACIN1, HSPH1, TENT5C, FCGR3B, PLEKHA2, SERBP1, PARP9, MATR3, FLNA, IFIH1, TUBB, PRP4K, DHX30, PCNA, S100A9, CHD3, DCAF7, TP53BP1, TALDO1, ANXA6, TUBA1A, COMMD7, IL18R1, SLC39A3, POLR1A, EIF4A2, ATF6, KHSRP, OPA1, SF1, PFN1, IPO9, HEG1, MGAT4A, RASGRP1, DUSP3, BAZ1B, MNDA, CCND3, ZDHHC6, ATP2A2, PSMA7, RIF1, FOSL2, MX1, LDHB, PEBP1, CD300A, PLCL2, NEDD4, SLC44A2, SEPTIN6, CARD11, NUCLEOLIN, GADD45B, DICER1, NME1, PRPF8, TFEC, ICE1, CYBA, SNRK, CORO1C, ITPR2, RAB29, TBC1D10C, TPM4, MRPL21, PGGHG, PJA2, IL3RA, IFI6, ZNF331, APOBR, AKNA, LMNA, H1-2, MYH9, TMEM154, PPFIBP1, CDK6, CLASP1, NOL8, ANXA4, BEX2, SPOCK2, TJP2, HSP90AA1, PDLIM1, EPSTI1, SNRNP70, SEPTIN11, ITK, DDAH2, TUG1, TAF1D, EIF2AK1, GAPT, MLLT3, CLIP2, CD3G, RAB10, CNOT6L, PHACTR4, UQCR10, ANXA1, GUSB, SCP2, HEMGN, CSRNP1, IL17RA, CD7, MAP7, PTPN11, GALNT2, GSTM2, TSPAN2, RCC2, CNTRL, HNRNPU, EMP1, OGFRL1, PITRM1, DENR, IFITM2, CUX1, PBX1, TOMM20, STK17B, CFD, SOX4, MAN1A1, GAPDH, REC8, LAIR1, ZMYM4, TAOK3, MGLL, HLA-C, HSD17B4, SMAP2, TENT5A, TGFBR3, TSPAN3, SPIN1, GNL1, YWHAE, SLC16A1, PPP2R5D, TSPYL2, TAL1, UQCRH, FAM107B, PFKP, MEX3C, RGS2, AGPS, CFLAR, TXNIP, DYNLL2, NR4A2, SYK, YLPM1, ATP1B1, HNRNPDL, CCT3, HNRNPC, THOC2, ETS1, PRMT2, CD52, IFI44, AKR1A1, CAMK4, HSD17B12, CLC, LRP10, CXCR4, CSF2RB, BCL11A, STK38, MIB1, CARD8, TRMT10C, MBD2, SYTL2, F2R, H2BC21, NOP58, JAK1, C16orf54, STMN1, PDIA4, HLA-DRB5, POLR2F, FUS, CD96, PEX6, HDAC1, GPR65, HNRNPA2B1, RBL2, DNM2, SRSF10, UBR4, APEX1, PAWR, CCDC88A, CMC1, EFHD2, AKAP12, SOCS2, ETF1, IQGAP1, MCM4, DELE1, ELOVL5, JUP, SSRP1, SLK, TOP1MT, ANKLE2, HNRNPM, MPP1, CCDC186, IL1B, GOLGA8B, TNFRSF1B, ZFP36, NF1, TTC17, TTF2, PRDX6, BICD1, HTT, STAT3, RBM39, NCOA4, FKBP1A, CANX, ERN1, EHD1, ATM, HDC, SH2D1A, HDAC2, SRP72, SLFN5, SEC22C, DIPK1B, CYRIB, HDAC6, H2AC19, ALDH1A1, ARHGAP35, HTATSF1, ADAM28, BDP1, GSTP1, NCAM1, LITAF, RAB13, NFKBIZ, IRAK3, NRIP1, CCL5, ARRB2, SSH2, UBAC1, ZNRF1, OGFOD1, NACA, PHF14, MRPS25, NDUFS5, SMC2, NOTCH1, NCOR2, ITGA2B, TARBP1, TAF9, DNAJB1, LYST, LBH, FOSB, ARHGEF6, ERH, TSLIG3B, TMEM131L, MRPL57, MBOAT7, AMD1, DUSP6, TARS1, ZFP36L1, LIMD2, NDUFB10, MAP7D3, TCERG1, TXN2, FLT3, CHD4, KIF13A, OSBPL2, P2RX1, GUCY1B1, EFTUD2, PTTG1IP, KLRD1, ZKSCAN1, SLC25A3, KHDRBS1, HSP90B1, EXOC4, EBPL, HSP90AB1, SLC38A1, SUPT16H, KIF5B, PLEKHG3, SLU7, CITED2, IL4R, CD48, GNA15, TRIM25, SERPINB6, PTGER4, NFE2, FCGR3A, NOP56, TRAF3IP3, MCM3, MYH10, SAMD3, UROD, CEP83, PNISR, CD34, IKZF1, POLR1F, TM7SF3, SUN2, GNLY, VSIR, ERLIN1, DDX1, RNF24, TKT, IFI44L, KCTD20, AKR1C3, FRMD4B, STAT5A, CYFIP1, TCF4, IL16, MS4A3, RBM17, ECPAS, CALN1, DKC1, PRDX1, LSM7, UXT, TFRC, LAS1L, TBX21, ELOVL6, NAMPT, PPP1R18, HLA-DRA, LTB, HINT1, PRSS57, SMIM24, RABEP1, COTL1, FCER1A, RBM5, SMARCC1, ALOX5AP, ITGA9, TMED8, APAF1, MSRB1, DYRK2, RGS18, SCN9A, MYO15B, RPN2, MLXIP, HPS4, CDC42BPA, LCP2, ARGLU1, ITGAL, RUNX3, ADARB1, HMGA1, BHLHE40, SLC17A9, FADS2, TCEAL4, ILF3, HPRT1, MACROH2A1, MEIS1, B4GALT1, CD2, HMGB1, CD2BP2, OAS2, SH2D1B, HCST, KLF13, TMSB4X, FHL1, PARP1, LAPTM4B, CD59, ANGPT1, APMAP, SUGP2, GZMA, LUC7L3, NDUFA10, HLA-DRB1, NDUFA8, PHB2, IMPA2, ITGB7, CNOT7, ID2, PPP1R16B, IQGAP2, MYBL1, ITGAM, GOLIM4, PCBP2, TBC1D4, PXN, ZC3H11A, NASP, SCRN1, EIF4G3, SSB, TLE4, FGFBP2, RESF1, RIPOR2, CRHBP, HBB, MRPL16, CDC37, CREG1, ARID1B, OLA1, IL2RB, RAPGEF2, KLF10, CD44, GPR183, HLA-DPA1, CHD1L, LMO2, MAFF, ICE2, SFPQ, LGALS9, STOML2, RASSF1, FADS1, KAT8, COPS2, DUT, GPX4, TMED9, OBSCN, GAK, CCT2, NHERF1, IER5, HEXIM1, DDX51, KDM5D, HHEX, PA2G4, ZRANB2, JAK2, MDN1, MPHOSPH9, SPATS2, UBXN7, NOLC1, SCD, PDCD7, UBE2G2, ARHGAP21, TYROBP, ANP32B, RNF40, GNL3, XPO1, ATP6V0A2, OXA1L, SYNRG, C14orf119, RALBP1, HOXA9, TRIM58, LARP4B, KLHDC3, APP, UBR2, NEDD9, MMRN1, CCT6A, STK17A, DUSP1, CORO1A, MORF4L2, GPATCH4, GOLPH3, GOLGA8A, ST8SIA6, ETV6, PNN, VCAN, CDC25B, FDFT1, BTG2, BIN2, BZW2, ADAR, LSG1, PLEKHA5, IER2, CDKN2D, SAT1, RCAN3, NPR3, YBX1, ARL4C, SLC39A8, CCSER2, SNRPD2, ITGB2, ARHGAP30, MBP, EIF2AK2, PRPF40A, OAS3, POMP, RAB31, CALR, BRD2, CTSW, CSRP1, LRBA, RBPMS, FKBP4, SLC18A2, CYTH1, FBN1, HNRNPAB, NUP205, CD3D, CCT8, LMO4, CLINT1, LIMA1, ZNF395, RARS1, ATXN7L3B, ERAP2, ADGRG6, EGFL7, ALCAM, SLC3A2, PRKACB, STAT1, BCAT1, OSBPL8, EIF2AK4, CPNE3, MYLIP, VCP, CLU, STING1, MMP25, TOP1, H2AZ2, EMC3, CAMK1D, TCF7, MYO1F, CHID1, CBX4, PARVG, DOK2, CPXM1, H1-4, DSG2, CAT, RIGI, LDHA, FUBP1, CLIC2, PITPNC1, MAGED2, THOC7, TRIP6, LARP1, SH3KBP1, CSK, RFLNB, MCM5, RICTOR, ATP8B4, NMI, HINT3, ABI2, INPP4A, PPP2R5A, SYTL3, NLRP1, MLEC, GTPBP4, SIGMAR1, H2AZ1, NEK7, S1PR4, SERTAD1, NKG7, CEP78, UTRN, ITM2C, RIMKLB, CAVIN1, LEPROT, ISG20L2, THOC5, HECA, SREBF2, IL18RAP, FCER1G, FBXO7, ZAP70, SMARCC2, STRBP, SET, SNX14, ZNF711, B2M, NUCKS1, S1PR1, MACF1, U2AF1, CPSF3, MLF2, H1-3, LYZ, FTL, ARHGEF1, PNRC1, MINDY2, BLMH, SIPA1, RAB34, HLTF, RNF187, GBP1, NUP98, YWHAG, ATG16L2, BNIP3L, EIF3A, CALM1, CBX5, ANKRD28, HDLBP, PREX1, IARS1, GIMAP1, GAS7, NPDC1, BCLAF1, TXN, PRKG2, SRI, KLRC1, SOD1, NUP62, ELF4, TFPI, BIRC3, ZNF37A, CD244, CD247, ZNF664, ATP5F1C, HLA-DPB1, MAP4, WAC, CCNG1, DNTTIP2, STON2, MAT2A, ARHGAP25, PPM1F, MSRB3, KLRF1, RASSF5, HNRNPH3, PDLIM5, NAA50, IL7R, FYB1, GUCY1A1, SH3BP1, KTN1, FGR, JUNB, PRKCH, PLSCR1, LARS1, ACADVL, CD69, KLF2, CDC42SE1, MCM7, APLP2, RAB11FIP1, TOMM70, SNU13, SPTLC2, DYNC1LI2, HLA-F, SRGN, STAT6, MARVELD1, SOS1, DST, PDZD8, TPP1, MTURN, MTDH, KRI1, ATP6V1A, BCL11B, RBMX, GFOD1, CTNNA1, IRF1, CCT5, UQCRC1, CD109, CD3E, CRIP1, CUTA, OSM, AP2M1, KLHL6, H2AC6, ANXA2, MAF, PTMA, NDUFB9, ARHGAP45, WIPF1

Column: JEM_20210582_TableS13.xlsx-SupplementaryTable_13-Unnamed_6
Caption: proportions of DC subsets. (F) Box plots depicting average expression of selected DEGs (see **Table S13**)  shows DEGs for cDC2 cells by severity. scRNA-seq DEGs for each severity class were calculated using FindAllMarkers  Click here for additional data file
Genes (380): ID2, GNAS, H1-0, CCT7, SAMD9, CCNK, CCNI, APLP2, PIM3, HSPD1, SAT1, PLSCR1, ADAM19, IFIT3, BTG2, MS4A4A, CAPZA1, KLF9, MAP3K8, HNRNPA2B1, PDIA3, EIF3F, NFKB1, TPT1, MRPL23, TKT, PABPC1, CLU, DHCR24, FCER1A, TMSB10, PFKP, ATP8B4, LMAN2, MCM6, IQGAP2, NEXN, RASGEF1B, DEFA1B, MT2A, STAT3, ERAP2, H1-2, YWHAE, DUSP1, PPP6R1, KLF10, ARMC8, HERC6, ATF3, AOAH, JCHAIN, UGCG, NIBAN1, HLA-DPA1, JPT1, TNFSF10, VIM, DEFA3, YBX1, JAK3, TSC22D3, FLNB, ALCAM, PSMD1, CD1C, ALPK1, SLC25A6, MKI67, IFI27L2, ISG15, UBE2L6, DNMT1, TDRD7, HSPA1B, NR4A2, SPTLC2, CSF2RB, ARL4C, IFITM3, APOBEC3A, MRPS23, SERF2, TNF, B4GALT5, EIF3L, TUT7, VEGFA, PRCP, JAK1, HLA-DQA2, MX1, ALDH2, HELZ2, TOP1, CDK12, OAS1, HMGN2, WARS1, IFI44, CLTC, CAST, MCM3, NOP53, CCR1, DUSP2, TMEM176B, RSL1D1, IFI16, HAVCR2, CLEC12A, GBP3, PNN, SEC14L1, PARP14, TRIB1, AREG, CUL1, RNASE1, TNFRSF11A, PSMA3, UBE2J1, BLVRA, IFIH1, FOSB, NAPA, MDN1, VCAN, OSM, VARS1, WDR12, TRIM25, LGALS3BP, EIF4B, NBPF10, OAS3, TLR7, LAP3, CFD, FKBP5, TTC3, RNF213, FUT4, TYMP, DNAJB1, PSMA4, H1-10, CCR5, SPOCK2, HBB, PARP9, CD52, RGS2, PLAC8, PSMB9, LY6E, PTPRJ, MYOF, EEF2, AP5M1, NCOA4, XAF1, HLA-DRA, POMP, EIF3A, EIF3H, HLA-DMB, IFIT1, RRBP1, FTL, CCL5, NUCLEOLIN, LMNB1, CBX5, MYD88, EGR1, CD163, RNASE3, RNF130, NAIP, SP110, RNASE2, FGFBP2, IL7R, SPATS2L, ATF4, BTF3, PTPRC, KLF2, LYZ, PSMC3, SIGLEC1, SOD2, TUBA1B, IFIT2, HSPA5, HSPA1A, CXCL8, HLA-DMA, PTPN7, COX6C, AXL, CTSH, STMN1, PKM, CD63, PDIA6, COX5B, SSR4, BAZ1B, MMP25, YY1, VAMP5, LILRB4, CYP2S1, MACROH2A1, DBI, RBM39, HLA-DPB1, HLA-DRB1, FCGR1A, IL13RA1, IFITM1, IDS, SRSF1, STAT1, AKAP13, HMGB2, MPHOSPH10, SP100, SLAMF7, JMJD1C, SRI, TUBB, PSME2, HERC5, SUPT16H, PPA1, PTPN2, SSB, TAGAP, OTOF, LGALS1, CCDC88A, TRIM14, SSU72, TNFAIP2, SH3BGRL3, TAP1, H1-4, CPVL, DUSP3, HNRNPAB, RASSF1, ZNFX1, PLK2, H4C3, MX2, GADD45B, HDAC9, PRRC2C, NLRP1, PDCD4, PSAP, SCO2, SAMD9L, EIF2AK2, PNISR, TXNIP, PIM1, IFITM2, H1-3, PGD, IRF7, IL1B, PTGS2, MVP, ENO1, GPATCH4, ITM2B, TCF4, CCT5, SPEN, ANXA2, DUSP6, S100A9, CD83, MS4A6A, RGL1, IFI44L, DDX60, ATG3, ACTB, S100A8, PSMD14, DRAM1, SLFN5, JAML, LDHA, POU2F2, IFI6, MCM4, HLA-E, HBA2, SLC25A3, FCGRT, SH3KBP1, SF3B1, NCOA7, HLX, SORL1, YPEL3, GBP1, CXCR2, GAS6, PSMD8, PARP12, CCR2, CALR, PTPN1, STOM, RIN2, HEG1, ADAR, LGALS2, LRRFIP1, SOCS3, HADHA, SCD, EPSTI1, CMPK2, ATP2B1, SARAF, EEF1A1, DDX60L, ETS1, HLA-DRB5, NME1, TRIM22, PTPRCAP, CNPY3, OASL, OAS2, SAMHD1, SELL, ARFGEF2, NDUFB2, MCM7, LYST, RB1, GCNT1, HSP90B1, NACA, TAMALIN, OSTF1, KLF4, SPTBN1, GUSB, RIGI, PTP4A2, CCND3, SSRP1, MYO1E, IFI27, RACK1, PPP1R15A, PDIA4, METRNL, RSAD2, NKTR, CES1, STAT2, CDKN1A, EIF3C, TMED10, RTCB, BST2, SERPINB9, FCGR3B, DTX3L

Column: JEM_20210582_TableS16.xlsx-SupplementaryTable_16-Table_S16_Gene_lists_used_for_module_scoring_see_Materials_and_methods
Caption: Box plots depicting monocyte precursor subset gene module score (see Materials and methods and **Table S16**)  lists genes used for module scoring (see Materials and methods)  Click here for additional data file
Genes (97): IRF9, IL4R, PARP14, ISG20, CNP, SELL, CASP1, TRAFD1, TXNIP, MVB12A, CXCL11, OGFR, ISG15, TMEM140, IL7, IFI44L, C1S, CXCL10, HELZ2, LGALS3BP, PSME2, TRIM5, RIPK2, IFI27, EPSTI1, SAMD9L, LAP3, HERC6, NCOA7, PLSCR1, LY6E, IRF1, IL15, PARP9, GMPR, LAMP3, ELF1, HLA-C, CD47, DDX60, PSME1, GBP2, CSF1, MX1, DHX58, UBA7, PROCR, CD74, EIF2AK2, OASL, CASP8, UBE2L6, IFI35, IFITM2, RNF31, IFITM3, WARS1, IFIH1, TRIM21, CCRL2, RSAD2, TRIM25, TENT5A, CMPK2, RTP4, OAS1, TRIM14, MOV10, TAP1, TDRD7, SLC25A28, IRF7, STAT2, IFIT2, BST2, PNPT1, CMTR1, B2M, SAMD9, IRF2, IFI30, PSMB8, PSMA3, PSMB9, USP18, TRIM26, PARP12, NMI, BATF2, IFITM1, ADAR, NUB1, IFI44, IFIT3, SP110, GBP4, LPAR6
